Paper: PMC11269173
Gene lists read by software from the paper's tables and supplementary files (Rummagene). Names were converted to human gene symbols, whatever the organism studied; row order is not kept.

Column: 10038_2024_1246_MOESM1_ESM.pdf-0-ST1
Genes (5): CD82, CRYBG1, DENND2B, MMP11, ST7
